Source: Rummagene, which extracts columns of genes from supplementary tables. Genes are given as human symbols even where the study used another organism, and not in the table's order.

Genes (19): KRT18 KRT17 KRT16 KRT25 KRT4 KRT27 KRT15 KRT5 KRT24 KRT3 KRT23 KRT14 KRT1 KRT19 KRT7 KRT9 KRT26 KRT20 KRT10
Column: v1.xml-Table_1-Interviewee_code

Paper: PMC13721385
